Paper: PMC4452048
Source: Rummagene, which extracts columns of genes from supplementary tables. Genes are given as human symbols even where the study used another organism, and not in the table's order.

Column: 40591_2015_Article_40.pdf-1-Unnamed_0
Genes (20): AKT1, AKT2, AKT3, EGFR, EPHA3, EPHB6, ERBB4, FGFR2, FGFR3, FLT3, KIT, KRAS, NRAS, PDGFRA, PIK3CA, PIK3CB, PIK3CD, PIK3CG, PTEN, TLR4
